Paper: PMC5665030
Gene lists read by software from the paper's tables and supplementary files (Rummagene). Names were converted to human gene symbols, whatever the organism studied; row order is not kept.

Column: jcav08p3142.nxml--Gene
Caption: Mini Kit (QIAGEN, Valencia, California, USA). After spectrophotometric quantification, reverse transcription was performed with **1**  List of the primer sequences for RT-qPCR 11, 14, 43, 56-58CTNNB1LEF1AXIN2Cyclin D1SurvivinMMP-9c-MycCD24CD44CD133GAPDH
Genes (9): AXIN2 CD24 CD44 CTNNB1 GAPDH LEF1 MMP9 MYC PROM1
